Paper: PMC11907465 (part 5 of 5)
Gene lists read by software from the paper's tables and supplementary files (Rummagene). Names were converted to human gene symbols, whatever the organism studied; row order is not kept.

Column: mmc5.xls-B-down
Genes (1929): MSH5 TMEM26 SFXN5 SNX6 DNAJB1 ATP8B2 LPAR5 NAMPT SELENOP CD40LG NUGGC ARHGAP5 INPP5D TSPAN7 ENPP1 ZNF844 DPP4 CDHR3 CCNE2 MYL12A SSC5D NBL1 DAPK1 LYNX1 DCHS1 ZNF709 NUSAP1 MCM4 NRG1 RPS6 AIM2 RCSD1 DYNC2I2 COLGALT2 ABI3 CRLF2 GPR4 CREB3L1 HSPE1 ABCG2 SLC20A1 SYNE2 PIGA SRGAP2 RFX8 CYSLTR2 CYRIA MOB3B ZFP36 CA13 TBC1D31 RPS16 PPP1R16B APMAP ELAVL4 NUF2 RARRES2 TGFBR3 ACAD11 FAM50B IFNB1 CDKAL1 REG1A UBASH3A FCRL2 ATAD5 DMD CD3D PTPRC GIMAP7 PYCR1 FAM110A OAZ2 CDT1 LINGO4 CD200R1 FAT2 GTSE1 TST CCNB2 H1-5 AARS2 PLEKHG5 CALCRL IFFO2 CEP55 GMDS DRC10 RNASE1 ATP6V0A1 AGAP1 SLC18A1 ZNF48 C19orf84 SPATA9 RALGDS CXCR1 CD1C C3AR1 PTPN1 SDC3 GINS2 TIMELESS CXCL2 ARL5C RGS16 FBXL14 AFDN JUND MPHOSPH9 OSBPL6 IRF4 DUSP5 CALD1 SLC35F3 CCDC28B CENPK TBXAS1 RASL11B RPL3 RASGRP1 IL18 CLDN1 HSP90B1 DIP2A ARHGAP6 STARD13 TIFA SLC16A14 MAMDC2 MTR GSTM3 PCLAF NPFFR1 CTTNBP2NL HILPDA HCAR3 LCK TBCD NFIB CD99 PLEK2 DCLK2 ZNF660 PDLIM1 FKBP7 H3C15 HHEX HPGDS TERF1 IL21R CD247 SLCO2B1 MYH11 NRARP PTGS2 GRAMD1A MAF TBX20 TNFSF10 DUSP8 PIP5K1B PCBP3 ACTN2 SLC4A7 RAD51AP1 CENPF ARC RIBC2 PRUNE1 FUT1 NFATC2 ERP29 DUSP2 TESPA1 GAL3ST4 CCDC66 SGPL1 ZFP36L1 SLC12A7 RAD18 HLA-DPB1 DNAJB4 LMNA ASPM DOK5 IL1B CNRIP1 MAP4K1 MMP9 ANXA2R NRROS TMEM8B TIGD3 ANO5 ABCB1 FZD8 PEAK1 APAF1 CDNF RNF19B CAPNS2 RAB3IL1 GBP4 CCL13 MT-ND1 CD274 IGFBP6 IL32 COX4I1 SLC38A1 CFL1 MTOR PLK4 SYT15 COL1A1 E2F7 TSPAN15 HIF1A TMPRSS9 CD80 ZAP70 ZNF441 GOLGA8Q CD163L1 GPR25 GGT5 RRM2 E2F8 RNF207 OXCT2 ANKRD16 MMP12 IPCEF1 ARHGAP20 ADAM28 HTR7 ZNF691 ZEB1 MCM6 PRDM16 TCF19 RGS1 GLCCI1 PPP2R3B ZGRF1 H2BC18 ZNF891 CD8A MMP11 CASP1 ACOXL VCAM1 FAM178B MCM2 GBP1 SPRED2 AHR TANC1 NAPSA C5orf34 NUCB2 FKBP1B SYT2 ICAM1 SLC6A11 TROAP GLS RPS19 IL2RA UBXN4 SORBS1 CFAP91 HMGB2 MSMO1 LRBA FAAH2 FOXRED2 CDH1 FGL2 MPEG1 C1orf54 AIG1 PAK1 NEIL1 DYNC2H1 HCK UNC13C PF4V1 DMC1 ABCD2 CSF3 H2AC8 FADS2 CCND3 TENT5B RUNDC3B P2RY6 VMP1 HSPB1 KLRB1 GATM KCNJ1 ELMO1 IL2RB FKBP10 AURKB CD7 HLA-DOA SH3PXD2B ZNF366 FGF22 ARL17A NAIP NRP2 HSD17B7 MRC1 OSBPL3 AP1B1 L2HGDH MELK GLIS2 ANKRD36B HTR2B SHMT1 AGFG2 ADGRG5 RHEBL1 SAMD10 GAMT IRF1 KHDRBS2 GOT1 H2BC9 CXCL8 RPS27A S100A3 ETV3L FAM3D MMP1 ARHGAP25 OTUD7B FAM167A LGMN PPP1R14A CLIP2 GPR157 HNRNPA2B1 EAF2 RASD1 RNF125 H2BC15 CASP8AP2 BIRC5 CXCL1 ATF7IP MYBL2 RUMY4 PLAT ARL6IP5 GCDH CXADR CPVL TNIP3 ITK CST1 NECTIN2 PGAM2 CLC PRKACB PLA2G4C PLEKHA5 SVIP RAB39B ADGRA3 KIF23 EVI2A ATF7IP2 LYZ BCAS4 KANK2 H2AC14 FCGR2A PCDH9 TMEM156 HIRIP3 BLTP3A NIPSNAP3B GATA1 NMRK1 CAPS DSTYK NKRF RAB39A ZNF358 CNKSR1 PARM1 F2RL1 LAG3 CD27 ELAPOR1 ABTB2 HMMR MT-ND4L BIRC3 FKBP11 MSH6 GZMM CRHBP ACAT2 DSEL STAG3 SPRED1 RPL15 IQGAP2 ARHGAP15 MGAT5 MMP15 APOLD1 STARD5 RBKS TCHH CRIP2 TBC1D3B FGD2 PDE3B SCN1B COL5A1 SPC24 CCSER1 PRKN RAP2A ADORA2A USPL1 C1QC TXLNB TMOD2 ATP1B1 ZNF704 SCPEP1 DIP2B MLLT11 ARHGEF25 ARL14EP H2BC13 TRNP1 HELLS RPS8 RPS24 MYLK CD79A RAD54L FGF7 RAB3A DNAJB6 DDIT4 ABCA5 PRMT2 DEPDC1 RGS18 UHRF1 TMEM176A GHRL RPP25 CHAF1B LAMP3 H4C1 ZMIZ2 XIRP1 WWP1 LYPD1 HES5 H2AC15 CCND1 RAB12 TRAF1 PTMA AUNIP SEL1L3 GPD1L DERL3 SAMHD1 OBSL1 CDCA3 ANKRD65 TRIP10 POLM VSIR LRRN3 RPS2 SCML4 RFXAP TNFAIP2 PLA2G4A TIPIN RPL7A ICOS MBNL2 TNFSF18 CEACAM3 PMP22 TRAT1 SRGN CYP2S1 KLHL42 KIF18B TNFSF4 CTSZ NUDT8 SLC27A2 P3H4 PRDM1 HSP90AB1 SH2D1A ABCB4 CDC42SE1 SMTN IZUMO1 SPINK2 CENPO CES3 MYO15B TP53INP1 EPS8 YES1 FAM124B IL12RB2 H2BC3 SYT1 JAM3 ADAMDEC1 MT-CYB MYBL1 TNFRSF25 SMC2 HSPD1 EIF3K GSTM4 CCR8 TLR10 SIPA1 VMO1 CDKN3 IGF1 KIF4A RPL13 FIGLA SIRPG PLEKHF1 SERPINB9 VAMP8 TNFRSF13C LGALS2 DEMA1 SH2D3A ANKRD13D SUFU FSD1 TOR3A ZNF860 SLC45A4 SLC4A1 AMT HSPA1A MGST2 SAP30 MAGEH1 DIPK1A SLC1A5 NT5DC2 PDGFRB DNPH1 ABHD3 EDARADD COL3A1 RGL1 IKZF2 SLC4A10 RASGRF2 TMEM176B BMP2 PPM1K EMP2 GIMAP4 DSN1 RFC2 PLA2G2A RGL4 LDHB SRGAP2C DTL MVD IL36G RPS12 GNPTAB EDA CCR6 DNM1 CFAP69 PRDX2 SLC37A4 BNIP5 ST8SIA4 PLEK RNASE6 SACS XBP1 GCNT4 METTL27 IL6 IGFLR1 CD3G SLC12A9 PTPN4 MAL TK1 CLCN5 RAB23 PROX1 ADAM19 NEURL4 C2orf92 IER5 TPD52 ANKRD44 TVP23A OFD1 IKBKB CST7 ROBO3 SCN9A U2AF1L4 SNX7 RPS11 DPT RAB33A CFAP119 MS4A4E MKNK2 CPLANE2 MED12L SPTA1 DNAJC10 NAA40 EEIG1 LTB ITPR2 MYCL PIK3R3 LRRCC1 ASMTL ENTPD1 BST2 ARHGEF12 CMKLR1 RND1 CDC25C H1-10 ASB2 ADRB1 DIAPH3 MYLK3 CCND2 CCL3L3 H2AC12 CNN3 MCM7 DAGLB LMNB1 TXK NPHS1 RGMB ZFP30 HLA-DQA1 APBA2 CIP2A SCARF1 CD59 SOCS2 E2F2 NME3 ITPRIPL1 OGN PIGR PACSIN1 VGLL3 DSG2 HLA-DMA STOX1 PLEKHA7 MMP13 H2AC13 PANK1 P2RY13 MMP3 MACROH2A2 COL13A1 WSB1 IER2 TCF4 NCAPH ADHFE1 PLEKHG7 SP7 IKBIP NRSN2 NCF1 RAD51 CCDC80 PAQR7 TUBA8 KRT18 FSCN1 CDCA2 RNF144B KIF20A C20orf204 RASSF4 FAHD2B PLEKHG6 ATF3 NOD1 CASR CD40 GSTM2 FADS1 C12orf75 IL33R SPECC1 CCDC152 PKIB HECTD2 SLC12A2 PER3 CBX5 TUBA1B PPIA JAML POU3F1 CEP43 IL23R HSPH1 GSPT2 ADH1B NID1 ARHGAP45 SOCS3 CA8 MPZL3 FILIP1L DPYSL2 DLL1 PLD4 TNFRSF13B ZSCAN9 P3H2 POLE PLAGL1 GDF15 PRKCA AP2A2 SPOUT1 MDM4 SMAGP FZD9 FOLR2 PLAU ACTB CHAC2 PARP1 FCMR ZC3H12D MCM10 SPINT2 CD14 MSX1 BCAM MBOAT2 LRP11 IDO1 RPL10 MYL9 CST3 AKAP9 DNAJA4 ADRA2B LILRB5 KCNK6 NCF4 SAT1 PTPRD TNFSF9 PLTP CDCA7 FMN1 EPCAM RORC HMGCS1 ATRX DAB1 HSPA2 H2BC5 VWA3B TFCP2 ETS1 TMEM106A MMP14 GIMAP1 IFI16 FBN1 SERPINH1 CFAP184 CFI MLEC ISYNA1 PLEKHO1 KCNN1 ADRB3 UST KIF15 SLC7A6 TOMM34 GFRA2 MCM5 P2RY12 ARPIN BCL2L14 GDF11 MAMSTR DACT1 CX3CR1 ANK3 ZBTB20 SFMBT2 EPHX2 TBC1D32 COL2A1 NDC80 COL23A1 RPLP1 ACOD1 TNFRSF21 E2F1 CDK6 CDC14A COL5A3 RHOB TRPM2 PRC1 SYNGR3 EBI3 MAP9 TRAPPC9 TNF CXCR3 ABCA9 RPLP2 FASN ITM2A NRP1 H2AC16 RPL13A GTF2I RHOF B3GAT1 KIF20B ERAP2 BAG3 CCR3 CAV1 MKI67 H1-3 STAT4 ARHGAP4 MYCBP2 SLC12A5 ARL4D RAB31 DNASE1L3 CSNK1E CCL17 TMEM14C SLC5A3 AAAS ELOVL5 RAMP1 SUB1 MB21D2 PON2 IVNS1ABP TNFSF11 CKAP2L MUCL1 ZNF837 CAMK2D FUCA1 OTUD1 LIPE HSPA5 THY1 PKMYT1 IER3 TMC4 LMO7 CDC45 AXL SYMPK NEMP1 APLF PPP1R1A REL MZB1 MAN2B1 LRFN3 HSPB9 SPTLC3 ABCC1 EMID1 PPP1R16A CALM1 TSPAN4 PCDH12 ERN1 ANKS1A PLEKHH1 GPR15 ELOVL6 CYP3A5 MARCKS CD3E GNAO1 C17orf67 ENGASE KIF11 ARMCX2 ZNF77 SLC39A10 LGALSL RGS2 APBA1 C1QA MS4A6A KCNIP1 CD6 NFKBIE PDCD1 CHORDC1 FOXO1 WEE1 SERPINF1 HNRNPA3 RMI2 ANKRD33B RBFOX3 FOXM1 CHRNA5 ERC2 STAB1 PDK4 CCL11 GZMB RPGRIP1 UBB RORA CD24 MAD2L1 LGI2 NFKB1 H2AC17 HCLS1 RIC3 LRRC45 GAS6 B3GNT7 TNFAIP8 CLEC4A OLFM2 FZD2 ATP8B4 RASGRF1 ABLIM1 ELOVL7 CAMK4 LTC4S RNF150 SGPP1 KLRC4 MAN2A1 NOPCHAP1 DEPP1 IL10RA CEMIP2 RPS14 CD70 ITM2B GINS1 FCAMR FAM111B HERPUD1 OXCT1 TSPAN33 NCKAP5 MT-CO2 KRABD2 CTSF RASSF6 H2BC11 FOXP3 BTLA RUFY4 AMOTL1 ERO1B ARMC9 DEPDC7 PMVK GPR137C AKR1E2 TTN PLCB2 LRIG1 SNX29 OTUD6B DYRK3 THBS1 CCDC170 ISL2 TMEM175 TPM3 MT-CO1 TLE6 SLC46A1 REEP6 CDC42SE2 TMIGD2 RANBP17 KLHL25 SPSB2 ZNF532 TNFRSF18 CARD11 TMEM95 DLGAP1 SNCAIP RESF1 ASAP2 CCDC136 TMEM204 MAGEF1 EMILIN1 STAMBPL1 ZFAND2A PALD1 HSPA6 MCTP1 CORO1A CENPU GSC CD2 CACYBP CCL4 RNF175 BEND4 CNN1 ATG4C HADH GOLGA8A CLEC2D RIN2 STON2 SKA3 FABP6 TOX EBF4 GRIN2D SCRN1 LRP5 CCNB1 GSDMD LLGL2 ZFP36L2 CACNA2D3 EMB KNTC1 GOLGA8O TMSB4X CFH PTN RASAL3 FOXP1 CMTM8 PPP1R15A RPS15 CDC20 C1QTNF1 CDC6 PRAG1 CFLAR OGFRL1 ORC6 BACH2 CXCL6 KLF2 GUCY1A1 TLR1 TARBP1 WDR62 PGBD1 RBPMS GINS3 MKNK1 NLRC3 MATN2 ARHGEF16 PAOX TNFRSF10C CALR CXorf65 TMEM37 CYTH4 EIF4A2 WNT5B TSPYL2 MT-CO3 RPS9 CAP1 GPR68 DENND5B POLB KDM7A KCNAB1 H3C3 CAPZB CSF1R RPS18 HLA-DOB CCDC85B PBX4 MND1 NCOR2 MAST4 MVB12B DSCC1 NFE2L3 GGH CHST2 ALDH7A1 GADD45A SEMA7A NEXMIF ZNF214 PDE9A CDC25A EPHB3 GNAI1 RPN2 TGFBI TEX14 ARHGDIB ALPK2 CARD16 BNIPL MARVELD3 RTN1 KLHL13 HSPA4L BTG2 BAZ2B PCBP4 SMTNL2 IHO1 GPR132 SPC25 ASPNAT PMS1 SESN1 TIFAB ATP1A3 RPS23 HMGN3 CBX4 SLC11A2 AGAP2 FAM135A CYSLTR1 MT-ND5 IGSF6 SERPIND1 TBC1D4 ZDHHC19 HLA-DQB2 A4GALT PCSK4 MANF RAD9A C1QB CA10 NISCH CD101 GLIPR1 GCAT OXTR GCNT1 CD207 GPR171 GPR82 MGP BHLHE41 DCP2 F2R DYNLT2 NFKBID UVRAG PDE4C DNAI3 MOCS1 CEP131 ADAMTS14 ATOSA TASL TNFRSF11A PPM1N BAG2 NSD2 F3 MYO1D TMEM223 CLEC10A GALM PFDN2 PARPBP ADORA3 IL10 ARL5B SCN5A PRIMPOL TGFBR2 FHL2 NUCKS1 ERCC6L YWHAH SORBS2 TMEM97 DTHD1 ADGRE5 ROBO4 RSBN1L HMGB1 ENPP2 LMTK2 AOAH KLF12 TPSAB1 SIAH1 SRSF3 ITSN1 CLEC9A RDH10 CXCL12 HLA-DRA GATA3 SLC46A3 ITM2C BRIP1 ULBP1 GPR42 DAPP1 CEACAM21 ICAM5 CNN2 TNFRSF4 DHTKD1 ZNF114 HSP90AA1 SIGLEC11 ALOX15 MBNL1 PFKFB3 FAM149A GINS4 MERTK MAPK12 ARHGEF9 ZBTB10 CCDC102A CCNE1 ZNF215 KIF2C NDRG2 HERC1 LOC102723407 ZFX SLC25A45 CCS EZH2 IL24 HNRNPLL INPP5A ANKRD55 GIMAP5 MORC4 UTF1 FAM171B CLIC2 GPR173 MEX3B PCP4 ZNF714 CIB2 MYBPC2 USP13 HMSD TIPE2 ATP8A1 MYO18A MT-ND2 WDR64 DNMT1 SLC8A1 PDE5A IZUMO4 CCNA2 KRT8 BORCS6 P2RY14 ICAM4 BATF ST6GAL1 TAMALIN MRM2 DIRAS1 HNRNPDL GPR55 H3C13 NLRP3 JCHAIN IGSF21 KLF7 BDH1 SOCS1 SUMO4 HSPA1B DOK2 TDRD10 H4C9 GPR141 RPL18 SYNE1 THBS4 PIMREG ABCC4 STMN1 FNDC1 PGF THEMIS H3C10 GCSAM SRSF7 CIT H3C8 CACNB4 MTUS1 PTMS SHF DBP LAD1 MBLAC2 METRN AUTS2 ABL2 HR MAB21L2 ANLN ADRB2 EGFL8 MCOLN2 GOLGA8R CIITA TMEM231 SUSD3 SYCE2 CDH17 TDRKH TPT1 C1orf21 SRGAP3 TLR7 ZNF296 CXCL3 TENM4 UBC HEXA ORC1 HOXB4 RGS10 NECAP2 ARHGAP9 BCL2A1 GRAMD2B RUNX3 TOP2A DAPK2 TNFSF15 CTLA4 PTTG1 FASLG ZNF563 EXO1 CCL4L2 AFF3 JUN GAS7 TP53I13 ADGRG1 VN1R1 IL23A PPM1J HLA-DRB1 SEMA3G FAM177B PELI1 COL18A1 NKD2 SKAP1 TATDN3 RHPN2 STIM2 ANKH CFAP46 GRPEL2 CSF2RA USP53 PBXIP1 COMP SPOCK3 SACK1D SAPCD2 POLQ PIK3C2B KHDC1 UBE2C TM4SF1 MTFMT KCNK17 CDKN2C TMEM9 SLC40A1 CD5 DES H3C7 TWIST2 OR2B6 PCLO BAMBI MT-ATP6 ACTG2 SPATS2L RAPGEF4 MATCAP1 HOXB2 MEF2C FUT8 CD4 NFKBIZ CCL5 EHF HFE H2BC14 ZNF217 HELB RPS13 NKTR TMEM50A CBR3 TUBG2 EPB41L2 OLFML3 TBC1D12 CENPP ZNF469 CEP78 SHCBP1 ASS1 TCL1A AKR1A1 CDK1 CENPM CCR7 RPS4X HLA-DQB1 RASA4 AP4B1 LIMA1 ADAP2 DLL4 LRRC26 TBC1D14 SFRP4 ME1 CELF2 ZBTB32 C21orf58 WDR76 CCL3 GPR18 ABCC5 WFDC2 GNG2 FCGR2B SFXN2 TNFAIP3 ARMC6 CCN2 DST CREBL2 CYBB SLC43A1 BRCA2 STARD9 TRPC6 PEBP1 CEP152 FKBP4 KMT5C SQLE PDLIM3 GUCY1B1 TNFRSF9 RPL12 SPATS2 CHAC1 LCP1 RHOBTB3 MT-ND3 PHTF2 TMEM236 FRMD4A PLXDC1 DHFR GRK2 MMP10 PSIP1 LTBP2 LCP2 ZAR1L CYP2U1 NET1 CHD4 FDFT1 CDK2AP2 INPP5B CREB5 GIMAP6 PTPRCAP SPNS3 FAM117A BATF3 MPZL2 TPCN1 H3C1 DCPH1 CD1B PIK3R6 CD28 PLK1 MIER2 TTLL9 CEACAM4 GPR176 CD248 MACF1 ETS2 TXNDC16 DCN PLD3 PLEKHH3 CD81 GEM CFAP73 RUNDC3A F13A1 AADAT LSAMP SCFD2 RPS15A MPPED2 TMEM121 RPS7 CDCA5 XRCC2 ARL4C HLA-DMB CCL20 NABP1 TMSB10 TCF21 HJURP MS4A4A CEP128 PHLDA2 COBLL1 RPL23A KLF6 ACTL10 CPED1 PRTFDC1 FANCG DEPTOR BNC2 PDGFB GADD45B SLFN13 PGA5 MAFF CD1E LOC102724594 ESPL1 GIMAP8 RPS3A TRIM61 UNC5B ETV5 CTSC FCGRT CALCB SLC4A3 ATN1 CDKN2A PLPP1 FCER1A HNRNPC PRIM1 CYBA DDR1 SMAP2 SCAMP5 TNRC18 RECQL4 FANCI SFRP2 ANKRD34A ADGRG6 TNFRSF10D PTGFRN NBDY ALDH16A1 RMI1 SLC35G6 SLC18A2 PMAIP1 GPR183 TMC8 EEF1A1 VPREB3 RHOG RPL27A REPIN1 CLSPN LRTM3 SMPDL3B BGN HSPB6 IDO2 CXCL14 NPPC GRHL1 EML1 HOXB7 TACC1 IFNL1 IKZF3 AKAP6 PRKAR2B MT-ND4 ZNRF3 CXCL5 EGR4 INPPL1 LZTS1 CYBRD1 MMP25 GPR155 ASCL4 RAB30 MTDH LILRB2 RAC1 ANTXR1 ZNF439 IL17F FBXO47 FNBP1 NSUN7 GNAI2 IRAG2 DLGAP3 TWSG1 CD8B EGR3 TPM2 POLE2 HACD4 CD1D TFCP2L1 PID1 ITGB5 GRIP1 IRF8 LDLR GBP2 UBE2T OLFML2B INPP4B HIC1 CHIC1 SLC9A9 NR4A2 CCL24 ANXA6 REPS2 NSUN5 BLNK RCN3 SLAMF7 COL5A2 ITGB7 HINT1 CNR2 CD74 PAQR3 DNA2 LRRC27 RADIL MED11 NDUFV2 CD1A NDUFS8 OTULINL RB1 LTA CCDC141 COL1A2 DACT3 USP51 ITGA9 BRSK2 KCNJ2 DPF1 LYVE1 LAMP5 KIT PARD6B TSEN54 CPLANE1 H3C2 SYNE4 LBH SCN4B CA3 CHEK1 FRMD4B BCL7A SLC35F2 NXPH3 GBP3 CCDC50 SINHCAF PLXNC1 BEND6 UCP2 PHLDB2 FCGBP PRKD2 HLA-DPA1 PAK6 ACTRT3 PRRT2 MCM3 H4C6 C2CD2L A2M GSN HLA-DRB5 SYNPO2 LUM CDKN2B SULF1 EGR1 NFATC1 H2AC11 RHOH HLX SLC35G2 SPOCK2 IL22RA2 HSPA1L BACC1 NUDT16 WDR49 MAP3K14 KLHL14 PXDC1 SH2D2A SLAMF1 ZNF483 POLA2 AHRR H1-1 CD209 IL7R PFN4 LMTK3 IL22 TRABD2A PYCARD IL20 KLHL22 AMPD3 RPL19 IGFBP4 SNAP23 PLVAP CCL19 TAGLN ITGA4 TMEM50B RHOV ANKRD31 CLEC3B PAWR ESCO2 CORO1B CBFA2T2 CCDC171 EXO5 POPDC1 RFC4 CLNK KCTD12 MOCOS PGA3 RYR1 CTTNBP2 ACTG1 TRPM4 ZNF367 ARL14EPL PREX1 ZCCHC12 GNB5 SEMA4C TJP1 GSTM1 TEP1 AIF1 EXOC6 WLS IL1A SRSF11 HLA-DQA2 FBLN2 VASH2 GPR34 CHAF1A SESN3 SYNPO2L VOPP1 BUB1B FCHSD2 TECR TPPP3 PTGER3 ACTR3 FAM86B2 NCOA7 NR4A1 H3C12 PKN3 CLK1 SHE P2RY10 CEACAM1 SLC7A11 RGS14 METTL23 MT-ATP8 OIP5 PRRG2 ZNF680 MACC1 TPX2 LPAR6 RRAD CLEC4F FANCC NHERF4 ITPKC ABCA6 SIDT1 SUSD6 SKIDA1 SYNGAP1 NEURL3 LEF1 NFKBIA RGL2 JUNB KCNG3 TIGIT RAD54B GASK1A GSE1 FFAR1 AKR1B1 QPRT PNRC1 TSGA10IP RPS6KL1 STPG2 SLC16A13 TYMS PASK PPFIA3 ZBTB46 RASAL1 CDK2 RPS25 MYPOP YIF1B S100B

Column: mmc5.xls-C-down
Genes (974): CXCL1 IL1R2 KLHL21 NR4A1 CPLX1 CDHR2 GDF15 IFNLR1 SLC52A3 SLC1A4 TSGA10IP STAT4 CGA RHOF HGFAC ZNG1E DOCK3 SIGLEC15 KRT5 STIMATE NOP2 ITGA3 DEFA5 SLC38A1 SDC4 DLL4 FPR2 SRXN1 RNF128 LHX2 ACAD11 TM4SF19 IL1RN SLC35B2 ITGB7 TMEM88 IFI30 SMIM3 ACP5 PITX2 CAPN13 TM4SF1 KRT13 ZNF410 GABARAP ITPKC GNG10 CXCL14 BTNL3 MACC1 GUCA2B LDHC SOCS3 PROCR HROB CA13 HIF3A DPEP1 TOP2A NTRK1 FLT1 TNFRSF18 MS4A2 F3 CCR6 EGR3 SPATA17 HIVEP2 NGRN GK B3GNT6 PFKFB3 SRGN UPP1 SLFNL1 ZNF697 CD177 AGR3 DACT3 PMAIP1 INSL3 BCL2A1 CKLF ANKDD1A TREML2 LPL WDR26 VIL1 CCDC187 B3GNT3 NOL12 PDCD1 TP53BP2 IL6 TSPAN18 PDP2 SHROOM2 RALGDS ZBTB9 ADAMDEC1 TMPRSS2 SPINK6 PCBP3 GGT5 MMP13 PPBP MUC2 ANPEP TPRN PRAP1 CD44 MAP2K3 SAPCD1 LAG3 NQO1 RASGRP3 EDEM1 TEAD4 MMP1 RTEL1 TNFRSF4 PIM3 CD1B ATXN7 IL22 ABHD16A TEX14 MUC20 CIMIP2B PRDM1 IDO1 CD83 RNF144B RHCG CD300E TNIP1 GRAMD1A ULBP2 CD1E GADD45B CPA3 CDC42EP5 MATK EIF4EBP3 MB21D2 SPSB1 CA7 HNF1A IGSF3 CST7 PZP CDH11 LEFTY1 IER3 ADGRG1 MAMDC4 CYP2D6 IL10 MTFP1 DPH1 CD80 EMP1 GPR52 RAB43 MUCL1 NRG1 LEMD1 CDH1 RPS6KL1 LCN2 C18orf32 USP53 ETS2 CLDN11 GJA3 TNFRSF13C NUP62CL GLI3 KCNK17 EPHA1 PYY AOC1 CRYBB2 RAB33A TAMALIN PRSS8 ADCY3 PTN FAT4 G0S2 IL7R LDLRAD3 GIPC2 BACC1 LOC102724971 KCTD16 SNX15 CD9 HBA2 SAT1 EDN1 FGFR4 NXPE4 LOC102723407 SLC5A3 MARCKSL1 KCNA1 HSD11B2 PDLIM4 TOX2 CHP2 KDM6B CXCL8 CDKN1A POMZP3 CCRL2 EFNA1 LRP8 POLD4 AJUBA TGFBI WBP1 H1-2 SFN ABCB6 SULT4A1 ZFAND2A CHST2 CRLF2 CCDC102A DHCR24 ACSL1 ENTPD8 MYH14 COL22A1 TNF LIN37 C1orf21 CYP2S1 PPP1R14D BAIAP2L2 TRIM31 EHD1 PRSS21 GABRR2 PPIF RBM4 CHRDL2 NCAPG SSTR2 ANTXR1 FLNA NFKBID ESPN C11orf96 NEFL DCSTAMP CDC42BPG SLC7A11 MTG1 PLAUR TIMP1 IL23A REEP6 SYT15 CD207 ANKRD33B OGDHL DGKH MYOM3 UPK3BL1 GPR15 DUSP5 ZNF564 KLF6 ATP10B NHERF4 AREG NDST2 TMC5 MST1R TMEM266 CD1C MUC17 GPR183 DDC ATG9A DERL3 CYP51A1 CSNK1E IL17A MELTF NEUROD1 BOLA2 NDUFA7 PDXK CADM1 SH2D7 NOS2 TLCD2 DEGS2 TSC22D2 MS4A8 H2AC19 MEIS3 PTK2B ACTG2 NBN PPIC MT-ATP6 PHETA1 GPRC5A GJB2 ZG16 MSC TSPAN1 ITPKA FOSL2 TIMP3 RASGEF1B CLDN15 MS4A12 GAL3ST2 ANXA13 MCOLN2 TNFAIP6 CLDN14 ETV3 PLEKHG2 PCK1 DGKI SYT13 S100B COXFA4L3 KRT20 IL10RB TRAF1 LIMK2 BDH1 ACOD1 ZC3H12A B3GNT5 COL5A3 PHLDA1 NDUFA13 MEF2B SLC7A5 GPR35 ABO SLIT3 CRABP2 SERP2 CPT1B CCL24 FGF18 RRAD LAPTM4B SMIM22 DRC5 B3GALT5 GCH1 CMTM1 IL1RAP ANO9 SEMA7A EBF1 RIMS3 ARMC5 C3orf85 TMEM184A EDC4 MUC3A REG1A TM9SF1 KRT8 SLC4A3 APOC2 ZDHHC11B SHANK2 DHCR7 NFKBIA IFNB1 C1QTNF1 SQLE ATP6V0D2 IQCN CALML4 UBE2M JCHAIN RNASE1 AACS ANXA6 SPRED2 PHGR1 DEFA6 ETV3L DNAAF1 SLC2A3 CCDC142 IRF4 ABCG2 ACOT2 PAGR1 CXCL2 NEU4 TNFSF9 RAB4B PLXNC1 ZNF215 BAIAP2 PPP1R15A UBASH3B CCL3L1 DNAJA4 JMJD7 CA4 KIF12 EPB41L4B BMP3 ADSL STX11 GPR15LG ATP6V1F FA2H RNF186 SLC16A10 FABP2 TMEM53 SLAMF7 TMEM35B DOT1L GEM FBXO31 ACSL5 MAOA DAB1 CYP3A5 PLEKHN1 BCL2L15 RAB3IP MEIKIN CCL4 DYRK3 DBNDD2 GPR84 IL36G AK1 CLN3 SEMA4C RPL17 OLFM4 F10 MT-CYB INHBA RPS17 GPC6 HUNK SPHK1 MMP10 ADORA2A KL TNFRSF21 PDE4B CYTL1 OASL EIF4A1 GTF2H4 ARHGAP20 SLC35G6 FRMD1 LOC102724023 MUC12 CRISPLD2 ZNF585A TRPM4 SOWAHA BNC2 MCC SH2D2A EREG AQP1 TRIM45 CIMAP3 CHKB EBLN2 PRAC1 PRR16 IYD IGFLR1 PTX3 SMIM24 PLXDC1 GCLC TRPM5 FBLN5 SLC13A3 ZNF334 SLC43A2 CDX2 PRSS53 BDKRB2 CFLAR MED17 HMGN4 MIF SLC6A6 CARD11 ERGIC1 MT2A BMP4 ANKHD1 RAD50 CCL4L2 AP1S3 RUNX3 ABCF2 PAK6 PRR36 LITAF H3C10 TMEM132C GALNT4 SERPINB2 TATDN2 TRAPPC5 PLK3 PNRC1 FBXL7 CD109 RYBP IL1A PRSS3 TRIM34 ARL5B AQP8 ABHD17C PLEKHA7 RPL36A XBP1 SDF2L1 BACH2 ACTN2 CXCL5 KRT19 AARS2 BCKDHA ISG20 IL1R1 ADGRG5 ZNF483 HIF1A NOTUM PERM1 SLC18A2 MAFF AKAP3 ST6GALNAC6 GIMAP5 RPP21 PCDH1 EGLN2 TACC2 KRT18 BTBD19 ARHGEF5 LIPG ALDH1A2 AGR2 HBB CSF3 CSGALNACT2 PLEC FCER2 DTX4 ADGRB2 RAPGEFL1 ELF3 EPS8L2 CASZ1 SDS DUSP6 ATP2C2 ABL2 MCTP2 CLCA4 FGD5 CD276 LMNA IL20 ERCC5 IL1B TICAM2 MYO16 DUSP2 SCNN1B LDLR CLEC5A CLDN7 ZEB1 TOMM5 EPCAM MMP12 HSPA1A ZFP36 OSM ARID5B EVA1A SLC6A9 SLAMF1 CCL18 SDC2 GLDN FXYD3 TNNT2 TMEM74B FCGBP MRPS24 PSMA6 CAMK1G TJP3 ITGAX NAT16 AMN RHOH ABCA5 GPR132 GPX2 MEI1 CRIP1 SLC25A23 GIPR FREM1 MMP3 WNK2 PCLAF SPTBN5 GRAMD2A HS3ST3B1 SMTN ZGPAT ATF3 PLSCR3 NUTM2A CLCA1 HAS1 DMBT1 SLC39A8 SLC43A3 TFCP2L1 HES4 SERPINB9 HOXA13 FKBP1B GCAT PRR15L GPR82 DNASE1L3 FABP5 MYO1D DISP2 ATP1A1 TPST1 SERPINA9 GUCA2A OCIAD2 HHLA2 TSPOAP1 ATP9A TFPI SPINT1 MAPKAPK2 IER2 ZBTB16 MOGAT3 SLC44A4 C2CD4B FCMR CHIT1 SCO2 NCR3LG1 SOD2 ITGB3 ABCB4 ATP13A3 JARID2 TMEM150C DDX39B HDC NPIPB11 MAS1 TNNC2 MET TUBB3 CCL25 SLC25A37 GCG BIRC3 RNASE4 EEF1G COX16 SOCS2 PLN CFAP61 SDC1 MTUS1 SLC44A1 NAMPT CARD10 AMACR PSMA2 RAMP1 TNFSF15 POMC LGALS4 LY6K CCL11 DAND5 RNF43 XIRP1 CLDN3 ELOVL7 LAMP3 CEACAM7 ZNF462 ERVK3-1 EGR1 TINAG GCSAML MRPL38 NHEJ1 TXNDC5 ITGA6 TREM2 IRF9 ACSL4 AQP9 GPD1 CXCL6 CLCF1 TNIP3 NT5DC2 CDH17 CDC42EP2 CSRNP1 ICAM1 ALOX15B GAS2 PRR7 BCL7A CLN6 ACY1 TPSAB1 HNRNPA1L2 CEL SGPP2 IL22RA2 LMTK1 ITGA5 ADAM19 LCP2 ATP10A TIMP4 GCNT4 CD274 RNASEK ZP3 PDZK1IP1 MYOZ1 CDHR5 ST18 PLXNA2 ISG15 CAMK2N1 SLC71A1 EDN2 LY6G5B EGR4 PC NFKBIE CCL22 CCL20 RAPGEF5 ADAD2 PF4V1 INAVA SLCO4A1 LAIR2 PLA2G10 NME2 MUC4 AARSD1 POLR2J3 XYLT1 CEMIP LYPD8 FKBP5 MZB1 TM4SF20 FREY1 SRCAP EZH2 MFSD2A MNX1 TSC22D1 IRAK2 SERHL2 IRGQ CMC4 USH1C STARD4 BSCL2 CDX1 CST1 SIGLEC12 IFITM1 MFSD12 H2AC21 BHLHE40 FAM3D NLRP3 INSL5 OLFML3 ESRP2 KLRC2 TMEM54 TREH RAVER1 PPP1R15B TNFSF13 RWDD3 NICN1 LAMB3 PIGR TXN PAM16 PMP22 GOLGA7B BEST4 FADS2 MMP9 ALCAM GPAT2 CKM H2BC11 FMN1 ASTL HR CKS2 RAB7B NR1I2 NFKB1 SORCS2 GPRIN2 INSIG1 MYO1G TJP2 AGRN MMP19 DUSP4 CDC50B MAN2B1 ZBTB32 SRC ITM2C EVC AJM1 TPSB2 RNF19B PRCD SYBU CLDN4 STEAP1B GLOD5 VWA1 WNK4 ITGB8 SCN4A SIGLEC5 ADRA2B MMP14 CD1A MAPK6 PDXP PLD4 CPNE7 PIK3R2 KLF10 ISX NFKBIZ ZNF267 UBE2V1 ZBTB43 CYP4F12 ITPRIP FOSL1 KRT23 MT-CO3 CCL3 IL24 NGEF CENPU TAC1 DNAJB11 ABCB1 PHLDA2 TEKT4 PURB H3-5 ICAM4 SARNP LRRC66 MT-ND1 HTRA1 MUC13 SLC26A3 EPGN RAPGEF2 IFITM10 MCL1 SHD TNFAIP3 TSPAN8 HMGCS1 SH3PXD2B JUND NCS1 LIME1 PLA2G7 IL3RA PRKCA TAGAP INKA2 RNF31 ATP6V0C GATA2 MAP2K1 PTGS2 NRIP3 HEY1 DNAJB1 ELAVL4 PHACTR3 FUT3 EPPK1 HACD1 RAB40AL SEMA4G ATP1A4 PELI1 CA1 NR4A3 CCL15 ARHGEF18 KCNE5 FNIP2 CALHM6 GNG8 IGFBPL1 CXCL3 ARL6IP1 FURIN ZNF784 NME1 LGALS12 RPL22L1 SLC36A1 ADAMTSL5 DKK4 C7orf25 REG1B MICALL2 DNER TLE1 VMP1
